Paper: PMC10781757
Source: Rummagene, which extracts columns of genes from supplementary tables. Genes are given as human symbols even where the study used another organism, and not in the table's order.

Column: 41598_2023_51039_MOESM1_ESM.docx-2-Gene_ID
Caption: the CCFAR farm (out of 905 animals) were selected for whole-genome sequencing in mid-November 20**1**  Supplementary Information
Genes (65): ABCC10, AKAP9, ANK2, ATR, BEND6, CAGE1, CAMK2D, CDC5L, CEP85L, CFAP206, COL9A1, COL9A2, CPNE8, DPYD, DST, EFHC1, ERAP2, EYS, GCLC, GJB7, HSF2, ITPR3, KCNMB2, KIFC1, KLHL28, MTERF1, PAQR8, PEG10, PHF1, PKHD1, PKIB, PLN, PLS1, PPP1R9A, PTCHD4, RAB32, RAP2B, RBM24, RCAN2, RGL2, RIOK1, RREB1, RXFP1, SERINC1, SGCE, SI, SLC25A27, SLC35A1, SLITRK3, SMAP2, SMPDL3A, SSR1, STRIT1, SYNGAP1, TMEM161B, TNFRSF21, TRAM2, UNC13C, VPS52, WDR46, XRN1, ZFP69, ZFP69B, ZMPSTE24, ZNF451

Column: 41598_2023_51039_MOESM1_ESM.docx-3-Gene_ID
Caption: the CCFAR farm (out of 905 animals) were selected for whole-genome sequencing in mid-November 20**1**  Supplementary Information
Genes (46): ATL2, ATP13A3, B3GALT4, BAK1, BICD2, CADM2, CCSER1, CGGBP1, CHST10, CPN2, CUTA, DAXX, DPYD, EYS, GAB1, GLRX3, GP5, HSD17B8, IPPK, ITPR3, KIFC1, LONRF2, LOXL4, LRRC15, MYCBP2, NKAIN2, PFDN6, PHF1, PKHD1, PTCHD4, R3HCC1L, RCAN2, RGL2, RING1, RPS18, SLC9A9, SMARCA5, SMIM40, SPEF2, SYNGAP1, USP38, VPS52, WDR46, ZBTB22, ZBTB9, ZNF654

Column: 41598_2023_51039_MOESM1_ESM.docx-4-Gene_ID
Caption: the CCFAR farm (out of 905 animals) were selected for whole-genome sequencing in mid-November 20**1**  Supplementary Information
Genes (37): ASPN, ATP13A3, BICD2, C1QL2, CADM2, CAP2, CCSER1, CGGBP1, DUSP19, ECM2, EFCAB13, FHOD3, FOXD2, FRZB, GAB1, IARS1, IPPK, ITGB3, KCNQ5, KIAA1328, MAK, MYCBP2, NCKAP1, NOL8, NUP35, OGN, OMD, PAK1IP1, RBM24, SBF2, SLC35A3, SLC71A1, TAP2, TM4SF18, TPGS2, ZNF484, ZNF654

Column: 41598_2023_Article_51039.nxml--Gene_ID
Caption: The total number of identified candidate regions was 3**4**  Candidate genes identified by between-studies overlapping genomic regionsZ(FST)RCAN2PTCHD4PKHD1EYSITPR3SYNGAP1PHF1KIFC1RGL2WDR46VPS52RBM24DPYDMYCBP2CADM2CGGBP1ZNF654C6H3orf38ATP13A3IPPKBICD2CCSER1GAB1
Genes (22): ATP13A3, BICD2, CADM2, CCSER1, CGGBP1, DPYD, EYS, GAB1, IPPK, ITPR3, KIFC1, MYCBP2, PHF1, PKHD1, PTCHD4, RBM24, RCAN2, RGL2, SYNGAP1, VPS52, WDR46, ZNF654
